Source: Rummagene, which extracts columns of genes from supplementary tables. Genes are given as human symbols even where the study used another organism, and not in the table's order.

Genes (9): CPS1 FOXO3 SIRT1 SIRT2 SIRT3 SIRT4 SIRT5 SIRT6 SIRT7
Column: DataSheet1.DOCX-1-Antibody
Caption: Seven Sir2 homologs (SIRT**1**)  Click here for additional data file

Genes (7): SIRT1 SIRT2 SIRT3 SIRT4 SIRT5 SIRT6 SIRT7
Column: fncel-09-00167.nxml--Unnamed_0
Caption: in the frontal, temporal, occipital lobes and hippocampus with age (Table 1, Supplementary Figure **2**)  Anatomical changes in sirtuin mRNA expression in the aging rat brain using western blottingSIRT1SIRT2SIRT3SIRT4SIRT5SIRT6SIRT7

Paper: PMC4424846
